Paper: PMC4671692 (part 2 of 3)
Source: Rummagene, which extracts columns of genes from supplementary tables. Genes are given as human symbols even where the study used another organism, and not in the table's order.

Column: pone.0144155.s002.xlsx-Sheet1-Unnamed_9
Genes (78): MEST, CAPN6, PAGE4, CGA, MAGEA8, CGB8, TFPI2, HSD3B1, PLAC1, LGALS16, CSH2, PSG2, MAGEA10, ERVV-1, ADAM12, PSG3, DLX4, GCM1, EBI3, HSD17B1, PSG4, FCGR2B, TAC3, IL33R, FOXO4, PSG8, GPR32, HBG1, FLT1, XAGE2, PSG1, GNGT1, PSG9, ERVV-2, CSH1, EGFL6, EPYC, XAGE3, CALHM4, INSL4, ANKRD33, HTRA4, PSG5, CGB1, CHAT, LGALS13, ACKR2, CSHL1, ALPP, KRTAP26-1, GH2, FBN2, CRH, PSG6, ADAMTS18, ISM2, CGB2, CYP19A1, CGB5, SIGLEC6, GH1, VGLL1, PSG11, PAPPA, IGF2, GPC3, NOTUM, KISS1, HGF, NPFFR2, ERVW-1, LIN28B, ERVFRD-1, HBG2, SLC13A4, LGALS14, PAPPA2, PRG2

Column: pone.0144155.s002.xlsx-Sheet1-Unnamed_10
Genes (43): CCL28, GDF5, BPIFA2, ZG16B, PRR4, FOXC1, PRH1, SLC31A2, DNASE2B, CST4, HTN3, CST2, PIP, ODAM, CSN3, LPO, PRB2, MELTF, OPRPN, SMR3B, ASCL3, CST5, CSN2, RNASE13, LACRT, ELF5, PRB4, MUC7, STATH, LMX1B, PRB1, SMR3A, RNASE8, CST1, APCDD1L, PRB3, MUCL1, CA6, AGFG2, MRGPRX3, PRH2, BLM, HTN1

Column: pone.0144155.s002.xlsx-Sheet1-Unnamed_11
Genes (23): TPO, ZMAT4, SLC26A4, RAG2, PDE8B, TCERG1L, SLC5A8, SLC26A7, KRT83, SCUBE3, TRMT9B, CRYGN, BMP8A, LIPI, FOXE1, CALCB, CALCA, IGFBPL1, OTOS, IYD, TSHR, PAX8, TG

Column: pone.0144155.s002.xlsx-Sheet1-Unnamed_13
Genes (804): NOTCH3, LGMN, RRM2, TRADD, ADH1A, FOXC1, SHC2, COL6A3, TMEM80, ITGAL, RUNX1T1, RPLP0, PPP1R12C, ZNF703, H4C8, SLC33A1, MOCOS, ID1, ZFYVE27, MAN1A2, PSG9, CYP26A1, SELENON, ST14, LHB, PACSIN3, CD46, C1S, TGFB1I1, CLCNKA, TALDO1, ACOXL, H4C16, TNFRSF21, IRF7, PLAU, TEAD3, UBE2A, CLDN23, HSPA1B, PHETA2, BMP5, MXI1, CD40LG, CYRIA, MLF2, VSIG4, OLFML3, PRDX3, G6PC3, TPR, PRRT2, BCL6, MME, MTHFS, PCDHGC3, NANS, OLFML2B, BPGM, CTCF, SSR2, SPRY4, TXK, ALPP, TEK, TLR7, ANXA4, ROBO4, CDK2AP2, SERPINB2, MAP2K4, CDC7, XYLB, GUCA2A, TPSB2, KMT5B, GTF2E1, CPS1, TAF2, HSPA1A, IGSF6, ADH1C, APOLD1, GABRB1, NECTIN4, RHOQ, PHYHIPL, USP21, HBEGF, SETMAR, NAB1, ECE2, SLC49A4, COMTD1, TBL3, MAPK10, WDR19, SLIT3, ISG15, CXCL14, DENND2B, CA10, ARHGEF4, ANGPTL2, RGS10, BTN3A2, VPS4B, CEBPA, NOS3, SPON1, NSD3, TNC, RPL18, HSP90B1, PLA1A, GM2A, VCAM1, BAD, CALM1, KCNN4, NDUFB7, TMED9, PECAM1, MAOA, JUN, PLA2G7, SPIRE2, TXNRD1, EIF2AK2, UGDH, INMT, TUBB2B, KHDC4, NDRG1, CHPT1, FRZB, MMP19, P3H2, CUL3, MAEA, UBL7, PNPLA2, LAMB1, GJA5, SDF2, GJA4, MMP23B, IFITM2, SIAE, CPA1, FBN2, FCGR1A, MC1R, TNFSF10, CEP85, SERPINE2, CMYA5, DNASE1, ABCF2, HTRA1, ADGRG6, SULT2B1, MFAP4, TBX3, CCL2, CHUK, CREG1, HHEX, BCAT1, CRTAP, SPAG4, DNAJC3, JADE1, TAF15, DPP4, LGALS3, PDK4, SPP1, CDC42SE1, FCGBP, SHANK3, VPS52, SYNCRIP, HPGD, GH2, STEAP4, RPL7A, PLCL2, ALDH3B1, PLOD2, FKBP1A, ISYNA1, LIFR, CASP1, DDIT4, H4C3, PARD6A, MAN1A1, RARRES2, SELENBP1, CTNNBIP1, LMBRD1, TAC3, CGB1, ALAS1, SERPINF1, IGFBP6, SKIL, WWOX, OSBPL11, TM9SF2, ADM, PPP2R1A, CDH11, VPS33B, VANGL2, PLD1, FADS1, STMN1, CAVIN2, NXPH1, TNFSF12-TNFSF13, TKT, NBPF14, VWA1, VWF, COL5A2, ABCB1, LHPP, GPR68, TRIM45, EFEMP1, SULT1A4, OPN3, ACVR1, ANXA2, LEPR, FLNB, ANKS1B, MMP14, MAP2K5, HSPA6, DHX9, RDH13, THRAP3, PLA2G5, TUSC3, ZNF219, GSTM2, PPM1F, CALM3, ITGAV, UCKL1, FKBP2, PSG6, BANF1, NEO1, SLC11A1, H4C1, TGFBI, CRAT, BIN2, RORA, ADH1B, KRT6A, COL17A1, FNDC3A, LRRFIP1, H4C5, MKNK1, NDRG2, CCL3, LRIG3, RAD50, EPAS1, CDC42SE2, FCGR2C, PIGN, PBXIP1, PPL, MUC15, GATA2, DPEP2, ADAMTS6, H4C9, SYMPK, CCR1, NCAM1, LTC4S, CD200, DNMT1, TP53, IGF1, MUS81, NOX4, SEMA4C, SPPL2A, SCNN1B, EFHD1, ITGB8, LGALS1, NBPF9, CSNK2A3, CASP9, PITX2, HEXB, JADE3, STOML1, EXPH5, LRIG1, QPCT, ERO1A, TSPAN7, F2RL1, SASH1, B4GALT4, MYADM, OPRK1, SUMO1, MCPH1, NFKBIB, ADCY6, CTSC, GMPPA, MAN1C1, CLIC5, TAOK2, IL6ST, CTHRC1, SETDB1, IL1R2, PLA2G2A, CSNK2A1, SMARCD2, CCL15, SGPP1, MYO10, TACC1, PARP1, FCGR2B, SIGLEC6, ENSA, TENT5A, ACACB, PTGIS, MRGPRF, NFIX, HINT2, KREMEN1, CDKN1C, NSMF, RRP9, TERF2, TRIM31, BTBD16, PCDHGA12, PRPF31, VDAC2, CALM2, BOLA3, GGH, B3GNT2, DPYSL3, CRH, IDH1, NBPF15, THBS3, CST6, F13A1, PROCR, ARHGEF19, PAPPA, SCIN, RPS26, SFRP1, FLT1, FHL1, P4HA1, VIPR2, GCA, XPNPEP2, TBX4, TPBG, SLC3A2, SLC6A8, ADGRF5, GNLY, CDK5RAP3, JAG1, MMRN2, TLE6, HOXA4, PTP4A1, SLC2A5, SPIRE1, RND3, HMOX1, CDC42EP1, ADARB1, MAN2A2, CCN5, PEG10, SLC13A3, SPARC, PSMA4, TCP1, PSG7, BCL2, SYNGR3, ALG11, HSD17B1, DHX35, GNA13, COL3A1, PGD, CGB7, BCL3, H4C2, LPL, PLS3, MYC, SORBS2, RAB3B, STK26, SYNE2, AFF3, DEFA1B, CLDN1, YWHAE, ADGRL1, SLC7A2, CITED2, PHF20, MCAM, SLC2A10, SVEP1, ABHD4, PLAC8, DEPDC1B, MARVELD2, HOXB5, PMM2, DDR1, WDR75, USP42, SNAI2, NSUN5, ANP32A, MRPL39, NFIB, GUCY1A1, VPS39, H3-3B, TNFRSF25, MAGED1, TOP1, SREBF2, NOD1, TNFRSF10B, PPM1H, DTL, PGF, SLC29A2, DERL3, PCDHGC5, IGFBP1, SLC16A10, BNIP2, CSF3R, KIF5B, USP9X, TUBB3, CXCL9, MTDH, RAMP2, PEX1, KYNU, FOSB, GSTO1, TMEM87B, TLR4, LHX2, SEMA3G, P3H1, CRLF3, FRAT1, KLF2, CCL14, CYP19A1, FABP4, DAB2, DHRS9, TK1, UTP14C, CYP11A1, MAP4, IL2RB, NNAT, MEF2D, PSPC1, RPS2, TMEM64, LEP, GGA1, SCAND1, PIP5K1A, PLEKHA5, ARL3, SNTB1, TNFSF12, TREM1, CDH15, KLF10, FBXO3, XBP1, EFNA4, SLC71A1, GAS1, HOXC6, SEC24D, TFG, APP, HSD17B4, DISP2, MAPK9, MCM4, LY96, SOD1, EBI3, C7, TFPI2, ENG, COL5A1, ARHGAP26, TPSAB1, BMP1, ACTN1, PPP2R2C, DCN, CLIC3, MMP1, C1QTNF5, SULT1A3, VGLL1, NOTCH4, NEK11, RPL14, DEFA1, CGB8, IFITM1, EPHB3, SYK, STC1, ANXA1, MTM1, HECW2, EP300, PRKAR1A, COL16A1, CASP6, UCP2, PSG4, CCNG2, IGSF8, ADAM9, NUCB2, NAA38, COX17, CRHBP, CYCS, RASA1, UBE2L6, SLC20A1, NFE2L3, SLAMF1, KRT8, H4C4, NBPF12, RALGPS1, PHYHIP, STAG3, H4C15, NBPF8, RNF128, SERPINA3, GANAB, CASP4, DDX39A, TAF4, CGB5, HK2, SERPING1, ITGB3, TP53BP1, MT1E, LAMA3, ACVRL1, SRPRB, CDR2, SIAH1, LRP2, BCORL1, CALCOCO1, SERPINI1, EPS8L1, BCL2L1, ADAM12, CCK, PCDHGC4, CORO6, CDC14B, H4C11, GBA1, PUM3, HPSE, TIMP1, CPT1A, COL8A1, EIPR1, SYN2, DOCK5, PSMD1, FSTL3, MAGEA10, LDHA, HES1, PRKD3, PSMB5, SERPINB8, NBPF10, PRRX1, NPL, RBM38, TREML2, RNF135, ACTG2, LDLR, PRELP, RNASE1, MFGE8, H4C6, CDO1, NBPF1, AXL, DTYMK, EGFR, CRIP2, AHCY, NAV2, UBE2K, GRN, CX3CR1, HLA-DRA, ALDH2, THBS1, SLCO2A1, RHOG, PLPP2, MDK, TNF, HSPA14, LDB1, CTSF, ADIPOR1, CDH13, MTMR4, GSTA3, LMO2, RABIF, MCM7, PIK3C2B, SH3KBP1, GDF15, PDGFD, WWTR1, PELI1, KIT, IL11, SLC23A2, ABI3BP, VAPA, EEF1A1, DKK3, TNMD, HTRA4, ZDHHC21, BRAF, ALDH3A2, SND1, CLEC14A, H4C13, SLC35D1, PKP2, LAIR2, GCOM1, STK17A, HBB, CD34, WDR1, UBB, RELA, MT2A, HES2, FGFBP1, LONRF3, PTGS2, PAPPA2, H4C12, MXRA5, NID2, PRSS16, H3-3A, MGP, AAMP, FLT4, PSG8, RPL6, INHA, RAB1A, NR1D2, DIP2A, RAD21, MEST, ARHGAP45, RANBP3, USP6NL, MOB3B, VEGFC, ATP2B3, MEN1, DBI, SHB, STX1A, KRT19, CPD, INHBA, DNAJB11, ASPN, RPL35A, PKP1, EGFL7, NIPA2, OS9, CGA, SLC20A2, SRSF5, NAALAD2, GIMAP6, LUM, AP1G1, CSTA, CUL2, OGFRL1, HSD17B2, H4C14, SNCA, SLITRK4, NBPF11, ABLIM1, CHRM4, RNF123, FEZ2, CRADD, SRPX, GJA1, BNIP3L, KLF9, CYP2J2, KRT23, KLF5, RGN, ABCA12, FCER1G, CD24, IRF3, COPG1, TRAF2, ABCG1, TMEM100, INSL4, ZNF91, BTC, TBX2, PREPL, SHTN1, RUVBL2, ERBB2, NBN, FTL, BCAT2, CSF2RB, APLN, ABCG2, CFH, ZEB2, HLA-DQA1, TNFSF13, CYB5R3, HOXA7, MBNL1, IGFBP3, ANGPT2, HLF, ASMTL

Column: pone.0144155.s002.xlsx-Sheet1-Unnamed_14
Genes (416): NFE2, IL32, NAMPT, STXBP2, GALE, ICAM1, LILRB5, NECTIN2, DUSP5, UGT2B7, SEMA6B, FOSB, DKK1, MMP11, AQP9, IL13RA2, SLC2A5, PDIA6, NFATC2IP, DIO2, CEBPD, SRPRB, OMD, KCNH2, IL11, JUNB, LGMN, JAG1, THOC2, NFKBIA, SMIM10L2A, NEK7, COL4A6, KCNAB1, NEFL, NRXN3, MAPK10, RAB4A, SEC24C, MX2, FGR, CSRNP1, MYOM1, DLG5, CXCL5, LILRB1, PITPNM1, HLA-DPA1, ANGPTL1, PYGB, PTGES, NUMA1, IGL, ALDH1A2, ABCF2, N4BP3, HSPA6, TYMP, FGF7, GSTA1, GNB3, RARRES1, IFITM1, ATP5PO, CTCF, NOCT, COX7A2, EFEMP1, FOS, PCSK1, SLC16A10, TSC2, TUB, CCL13, KCNMA1, SLC2A3, TEAD4, PHACTR2, PTX3, NBEAL2, SEPHS1, LIF, SLC39A14, STAT5B, PPP1R14C, LIMK2, TACSTD2, CCDC6, STC1, PCDH7, ACSL4, SERTAD1, ZNF76, PTGER3, TRIB1, FBN2, FCGR2B, MLH3, ALPL, CCL2, AIF1, SVIL, PFKFB4, PTPN6, OSM, ANGPTL4, SLC28A1, SOD2, SLC16A3, S100P, CASP6, CDC42EP4, SYN1, AZIN1, WT1, DCN, MT1X, FGF8, PLIN3, GYG2, ADM, PIGC, LDOC1, MDH2, METTL1, NR1H2, RIN1, EML1, SLC12A2, PDE4B, TIMP1, APOBEC3A, ZNF852, MT1F, MPPE1, RPS6KA2, PPM1A, CCR1, UROD, PRPS2, MT1M, CDKN1A, ADGRE2, AEBP1, EIF2S3, ABLIM1, LILRA5, SLC25A1, HBG2, PRSS22, PDZRN4, ILK, SELENBP1, PLCL1, MEF2C, PDZRN3, MAOA, PROK2, EHBP1, GNB5, CASK, ABCF3, SOCS3, EREG, MAMDC2, ARHGAP12, PNP, SQSTM1, FCER2, MRPL40, SERPINE2, GPR84, KIF3B, USP13, IFI44L, BCL2A1, OLFM1, PTPRB, CCL18, HMGN1, CXCL2, TCF7L2, GPR161, PRKAR1B, IL1B, CALCA, DMD, PTGS2, CXCL6, CSF3, THRA, MXD1, PPP3CB, PFKFB3, TRAPPC12, LAMA2, EPS8, TNFSF4, MX1, DDIT3, SERPINE1, GREM1, UPF3A, WWP1, MT2A, ADRA2A, ADH1A, MT3, ZNF189, TRPC1, ADAM12, LEPR, PCYOX1, EPM2A, PRKCD, CCL11, PPP1R3C, CPZ, RUNX1, METRNL, ARID3A, DAPP1, CLEC5A, KCNK3, CALR, ARHGEF6, NFATC3, RRBP1, LIPG, GSTT1, THBS1, BDNF, SPINT1, MIDN, TGFB3, KRT7, HK2, COL4A5, ITPRIP, DAAM1, STEAP1, IL6, CDC6, NR2F2, ZNF174, OAS2, CYP17A1, GRAMD1C, IFITM2, P2RY14, GATA2, HSD17B4, PDPN, SLC7A4, TNIP1, DCBLD2, SLK, S100A9, KRT17, CAMK2G, PLAUR, TFPI2, ZKSCAN7, MMP1, SLC6A8, SLC11A1, TNFRSF10D, ELL2, CXCL1, PIGH, SPOCK2, MAPKAPK3, MRPL12, SRPX, GLI3, MT1G, IKBKE, CRX, ATP2A1, CCL19, ENC1, TKT, HMGN3, FOSL1, TGFB2, CLSTN3, B4GALT3, B3GAT3, ADD3, ZNF44, IL4R, PLA2G2A, CACNB2, S100A8, BMP2, MFAP5, TGM2, SELENOP, CCL20, EGR1, USP5, BST2, KDR, NR4A1, DPP6, ZC3H12A, NFIB, FKBP5, PIM1, PHB2, FCAR, CSF3R, SORL1, TERT, HLF, VAV1, CYP4B1, KLF7, ITPR1, SELE, MMP3, LTF, ADH1B, SATB1, IER3, FCGR2C, HPS1, SAA1, FN1, ZBTB17, ROCK1, CXCL3, THBS2, NPPB, IL33R, USP9X, CSNK1A1, SLA, PRKCA, CREB3L1, DIO3, NRG1, SLC7A5, TLR2, MMP17, SERPINF2, IFIT1, SLC25A37, CHSY1, CLEC4E, IGFBP5, FARSA, SCARB1, MITF, SMAD3, FPR1, CDC20, PSMD9, NNMT, VAT1, SNX1, GPC4, MT1A, BHLHE40, CEMIP, PLK3, SYNM, HIPK2, GFPT2, DOT1L, CCNF, BGN, CDC50B, CFDP1, ADH1C, FCGR3A, DTNA, CDA, CCN4, TYR, SPINK5, NFATC4, AKR1C3, EPHX1, PAMR1, HADH, SERPINA3, HOXA9, SLC38A5, DHX34, ARMCX6, ADAMTS9, AMHR2, GK3, ECM2, TRIM2, BCAS1, GNPDA1, TUBGCP2, IL24, GM2A, PITPNA, OXTR, ITGBL1, TNFAIP3, CHI3L1, IGFBP2, MAFF, GPR68, BIN1, AREG, FTO, PLIN2, CXCL8, MSC, GK

Column: pone.0144155.s002.xlsx-Sheet1-Unnamed_15
Genes (68): RGS1, MS4A4A, VSIG4, HLA-DRA, MYO5C, PLA1A, CFB, KIR2DL3, CPZ, HLA-DRB4, DAW1, GZMB, S100A9, SERPINH1, HAMP, KLRB1, KLRC1, CLEC14A, ALDH2, SAMD3, GNLY, PECAM1, CD163, TNNT3, PDK4, NOG, OLFML2B, C1QA, MS4A6A, CSF3, GIMAP7, NKG7, PLEKHG6, CTSW, CHI3L2, ARHGEF6, GIMAP5, CD74, COL4A6, HLA-DRB3, C1QC, SELENOP, OGN, PRF1, ABI3, SLCO2B1, SPRY1, PLAUR, KIR2DL4, ST6GAL1, PFKFB4, GIMAP4, STC2, RGS5, STAB1, LAPTM5, PTGES, CD7, PCDH18, CD2, TLR7, CXCL8, DACT1, CCL18, IRF8, RUNX3, HLA-DRB1, GZMA

Column: pone.0144155.s002.xlsx-Sheet1-Unnamed_16
Genes (38): RPS6KA1, PMAIP1, GOLGA8B, CALD1, NBPF10, CXCL14, SGPP1, NBPF11, NBPF1, MCL1, FUNDC1, GOLGA8A, LYPLAL1, F5, FBN1, RBMS1, EIF4A2, NBPF8, LUC7L3, USP16, NFKBIZ, PLK3, CXCR4, PAPPA2, TREML2, TLE3, NBPF12, SLC35A3, TSEN2, NBPF14, TRMT13, NBPF15, CUX1, IL33R, IL6ST, EXT1, RAB20, NBPF9

Column: pone.0144155.s002.xlsx-Sheet1-Unnamed_19
Genes (503): C2CD3, HECTD2, MTR, TTC19, MAPK8IP2, CASC3, TMEM161A, ZNF480, ANGEL1, KCNAB1, PRORP, ENTHD1, TMEM87A, CCDC160, TRIM6-TRIM34, APAF1, MARCKSL1, ABTB2, ESF1, TREM1, SCAMP2, NDUFS2, DEFB112, INHA, TACC2, TGOLN2, PAPPA, RABL3, COL4A3, ADRA1A, ZC3HAV1, GJD4, SMCR8, FRMD4B, LMTK1, AMTN, CGA, ZNF20, NUP88, AKAP13, PCNX3, STK32B, CD244, DMBX1, FMNL2, DYNC2I2, NFIB, FAM111A, RNASEL, SIGLEC6, CD55, FXYD2, PTPN3, FCRL3, LRRC37B, MORN3, EGFL6, TAFA2, NDUFC2, C2CD2, IGSF1, SAGE1, STK31, SLF2, APOL4, ISM1, ALS2CL, GLB1L2, CCDC50, CDK5RAP2, NFASC, HACL1, PTK7, MAGEF1, TBL1XR1, LEP, CPSF4L, ASTN2, SMR3A, ITGB1, KLHDC3, KIF26B, SCN11A, MMRN2, TMEM44, NUP153, REC8, HYAL3, IL18RAP, RGPD6, SMG6, FOXJ2, XPO5, ANKZF1, POLE2, RXFP3, MEA1, SULT1A4, SULT1C3, OR51M1, PCGF1, CSTF2T, CLMN, SUN2, CCDC27, STAMBPL1, HPS3, LRRK1, SEPHS2, ZNF615, TOGARAM2, ELAPOR2, FURIN, NLRP1, RORA, CGN, SERPINA3, GFRA1, ABCA7, CRYBA2, ZNF782, SMU1, ALDH16A1, SLC44A5, TMEM126A, CES3, BANF2, PNLIP, LOXL2, PLD1, SF1, ITPRID1, USHBP1, PDE1B, FTSJ3, SEC31B, POM121L2, BSG, PRRG2, KIAA0753, LRPPRC, SLC45A4, PPM1N, NVL, AKAP12, TMEM232, PAN3, ZSCAN4, ACVRL1, BSDC1, LRCH3, TARS2, PRR12, PDPK1, PPP1R13L, DMAC2L, BOLA2, TYW3, GPR39, CD46, CERT1, EGF, CD151, CES2, CUL9, SLC61A1, AGL, RNF40, FUBP1, CES1, MYO18B, FASTKD4, PCNT, CASP10, SMYD2, SLC49A3, HAP1, RB1CC1, FAM131A, HMGCR, NDUFS3, TRIM47, ZSCAN2, COBL, NUDT21, CCDC82, IRAK1, CNDP2, NOSIP, UTS2, DMRT3, CLCA4, SPAG5, TMEM177, TTBK1, ELOVL5, RFX5, FLT3LG, MINDY3, NEXN, MOGAT1, EIF2AK2, MCRS1, SRSF2, TUBGCP2, CCDC14, LNPEP, ARL2, HYOU1, CC2D1A, KCNV2, TAS1R1, USP33, CATSPERG, ARMC9, BET1L, ARL2BP, SEMA4C, ACVR2A, ARID3B, TFAM, B3GNT3, COG6, HLA-G, MTIF2, HEATR6, MALL, ZKSCAN4, TCOF1, COL25A1, PPFIBP2, VSIG8, USP50, UBE2W, ZNF467, XKR6, CRPPA, MAGEB6, FBF1, ABLIM3, CPOX, CDON, TOR1A, ITGA3, PTPRD, FRYL, AQP3, RSPO1, FAM53A, THSD7B, LARP4, KCNH3, UBL7, LETM1, ATL1, STRN3, RET, MACROD2, GUCY1B1, CIB1, TMC1, DTX3L, ZFYVE19, AUTS2, TTC31, VAMP5, ACOT13, CEMP1, FCRL5, SRF, SLC27A4, RHBDD3, ZNF76, NPTXR, RRAS, CHPT1, MEIG1, MEF2D, TMEM176A, BTG3, TTC9C, KLC4, PIGX, YJEFN3, MAD1L1, CENPE, RGPD5, VCP, ANKRD31, AGRN, SLC19A1, PHYHD1, SORBS2, ZNF25, RAD51AP2, DEFB114, PIGQ, CLIC3, RAVER2, GGN, ADCY10, PLA2G2A, NDUFS5, WHRN, ADAM32, KPTN, PLG, TMEM131L, GLG1, TRIM67, MRPL39, LZTS1, CASP12, EMP2, TMEM175, KDM1A, EDC3, CACNA1D, GMCL1, PIH1D1, CLEC12A, SEC14L1, FAM186B, SLFN5, SLC20A2, SLC28A3, CD300A, PTPRK, FRMD7, FETUB, GCNT2, NDUFB4, PIWIL1, NRBP2, PRPF40B, HPS1, LRP1, TF, FAS, CHRNA1, OSBPL3, AKAP10, S1PR5, IL3RA, ACSS3, FPR2, RPS11, OAS1, AKAP11, SERPINA10, SLC25A2, SPIN1, PRG2, MAST4, IGF1R, HSD17B2, KIAA0319L, WASF1, TPRKB, CUL7, STXBP2, FBXO44, GPBP1, HOXB6, KIF19, TLR9, RNF144A, DYNLRB1, CDK20, ADAT2, REPIN1, TRMT10C, EDN1, PDLIM3, EVC2, MRTFB, PTH1R, ABCA9, GZMA, MIGA1, ZMYM4, ALS2, TMEM121, ZNF80, PNPLA7, SLAMF6, PRMT1, EFCAB6, CYB5R3, ADM2, HLA-DQA1, CEACAM3, TMEM176B, OPN4, TMEM43, SFXN4, MAML1, OXA1L, GOLGA4, DNASE2, FN1, MUCL1, TSPAN8, RNF19B, POTEG, ISCA2, CASP5, ROBO1, GARIN2, DRC3, ITFG1, ZNF510, LPA, QKI, EVPL, FSTL5, C5AR2, CLK3, PACC1, KIF2B, TNFRSF10B, SCAF1, FAR2, ZNF614, USP2, CDC42, FAM149B1, PKMYT1, MRPS9, CIMIP2A, APOC1, CIAO2B, ARHGEF2, HERC2, HTRA4, PSMB2, XRN1, IL12B, IFNAR2, DRD5, STRAP, SFPQ, CEP164, MEGF6, PCSK7, TRIM66, PURG, PPP2R1B, APOL2, FAM3B, EVI5L, ZFX, PCDHGA1, MRPL2, CCN2, LRRIQ3, MRPS15, GTPBP2, IFT74, EPN3, DAXX, SAMHD1, CCIN, LHX9, TTBK2, GTF3C6, POLH, SERHL2, LTV1, NEURL2, TGM3, CEP290, TBC1D24, NT5C2, SYNC, P4HA3, USO1, CCDC78, KRT8, DTNB, SRP54, NUP62, DMP1, RIPK1, RUSC2, BCL2L12, COG8, SIRAL2, CCDC42, TBC1D2, RCN3, KCNJ6, CD1E, IL13, NDUFB2, RPL13A, IRF3, ACACB, MAP3K6, CNIH4, AMDHD2, DDX60, MGAT5B

Column: pone.0144155.s002.xlsx-Sheet1-Unnamed_20
Genes (1597): NBPF12, NUS1, FHIT, AGPAT4, FKBP5, ASCL4, RPL10L, GALNT5, TNN, API5, TFAP2B, RMI1, TTN, MYOCD, EFCAB14, EDEM3, TBC1D5, USP25, AGTR2, GKAP1, GRB14, SALL1, DCP2, SERGEF, TGFBRAP1, IRX2, LATS2, EDNRB, RBKS, PRKX, RAB11FIP2, NHEJ1, AADAT, CHRNA10, PLCG1, TBCA, BARHL2, HEATR6, ERC2, CDH10, MEIS1, ATAD2B, MBD2, ERBB4, RPS12, ZNF644, MTPAP, TMEM26, PDZRN3, DDX18, GOT2, CSMD3, EEFSEC, OR11H1, YWHAH, PEX2, USP31, RGPD2, BARD1, CHST9, NNMT, SSH2, CSNK2A1, SCFD2, L3MBTL3, QTMAN, DIAPH3, LGSN, ABRA, ZMYND11, CETN3, MAN1A1, MAP3K20, CAPN3, OSMR, BUB3, NR3C2, MID1, STIM2, DMRT2, PDE8B, MAP2K6, TP63, ENY2, ABHD17B, CYRIA, ACO1, ANKS1B, MEGF10, CSRP2, ATG16L2, SMYD2, SLC10A2, RBM27, SIX4, NAA11, ARHGEF16, GALNT11, UNC5D, RGMA, DTD1, MAGEA11, MSRA, MACF1, PPFIBP2, MGST1, HMGCLL1, EML5, GRIP1, KLHL14, IQSEC1, LMO7, DAD1, BPNT2, CCR7, ADRB2, SYNCRIP, FANCL, TBL1XR1, CLINT1, LONP2, DMRTA2, UTP18, KPNA2, GPC6, TMEM45B, ZNHIT6, TCF21, ADAMTS2, DNAJC3, PDE4D, SF3A3, CAPN7, PACSIN2, NEO1, RHOBTB3, JAZF1, DHX15, NFATC2, TNFAIP3, ZNF567, LRRC4C, CEP57, TBC1D16, STMN4, SUCLG2, PLAA, ADGRL4, ZC3H12C, GLI3, GLCE, PAX3, CNTN5, SYT10, CHRM2, GMDS, USP6NL, SORL1, HPCAL1, PDE1A, SOCS1, NTM, TPRG1, HSPA4, SCUBE1, MYO18A, P2RY1, PRICKLE2, PPP3CB, NEUROG2, NAALADL2, WWC1, FILIP1L, NNT, STAT3, CNKSR2, RBM19, TNKS, OR11H12, LRIG1, COBL, ABCA12, FOXD3, PDHX, OXR1, KIF2B, RIPK2, SETBP1, DEPDC1B, REST, ZNF217, PDCD6IP, GCDH, TTLL12, KCNF1, ALPK1, TASP1, NOVA1, IKZF2, HOXC13, RGPD1, ATP6V0A1, HIPK2, TRIM24, TKTL2, KCNH5, ZC3H15, MEGF9, CAPZA2, LRGUK, PTPRK, CDKAL1, DUSP16, FJX1, HERPUD2, PKIA, CYP1B1, PRDM6, MFAP1, INPP5A, ADARB2, VGLL3, NAGLU, PID1, DHRS9, BMP4, CDK17, ATG5, CALCR, CERKL, HCCS, ETNK1, DKK2, SLC30A9, DAAM1, SLC25A21, RGS17, SRBD1, SMG6, LZTS1, SORCS1, DIO2, GPC3, ZNF354C, INHBB, RGPD6, TLE3, CGNL1, LAMA2, LAMA3, SUDS3, GALNT7, PIAS1, TAB3, SLC1A1, CTPS2, WDR19, ALDH1B1, RPH3AL, PTCHD1, TFCP2L1, MAX, RIN1, CSDE1, ATP5PF, PLEKHA3, UNC13C, OR11H2, TBC1D2B, APAF1, MRPS23, PARP8, USP7, ZNF521, NMNAT3, TRIM44, KLHL25, PLEKHM3, GJB5, SOCS6, ZNF516, MTX2, XKR4, XPOT, COL8A1, SEPTIN7, APTX, RPS23, SIM1, FMN2, PIGC, LRRFIP2, ATP11B, AP2B1, DIP2C, CSRNP3, TFAP2A, RPAP3, BACH2, AATF, SGPL1, ARHGAP6, NOSTRIN, CDH19, GABRP, TTC14, BCAT1, DPY19L1, RBM12B, FLRT1, MELK, AGAP1, DTNA, AXIN2, ADGRG2, COX6C, DNAJC15, IL12B, CYB5B, ETAA1, MEGF11, ALCAM, C1D, TUBGCP5, STT3B, LMNB1, MRPL3, H2AC25, DCAF17, GUCY2F, PROKR2, TUBE1, GPR174, GLI2, ITGAV, CHD9, DAPL1, DCUN1D1, KCNMB2, EVX2, NRP2, NR5A2, SLC38A6, NUP35, AZI2, LDB2, SNX7, MGAT5B, CPSF6, ZIC4, SETD3, TTLL7, FGF13, POU6F2, HPS3, TDRD3, CLEC3A, NBEA, VRK1, NPC1, PDZRN4, CYLD, UACA, SLC39A10, CNKSR3, MGAT4C, RASGEF1B, NLRP1, FAM53A, TOX, LYSMD4, MVB12B, OPA3, CTDSPL2, MYL10, SPRED1, TM9SF3, RSU1, ARHGAP26, CSF3R, BEGAIN, MANF, EIF3H, PLK2, FHOD3, NDUFS5, GGH, PCDH1, CDC5L, STEAP1, CXADR, GOLIM4, DAB2, PCDH8, PLPP3, PCDH18, ELAPOR2, RNF103, ASIC2, DLX2, PDZK1, LRPPRC, RNF169, SEPTIN9, DSC3, SUMO1, CADM2, HS2ST1, DTNBP1, NT5E, PEPD, VWA5B1, MSI2, PAX6, CEBPG, ACTR3, MOCS2, RIOK2, SDK1, ABCE1, PGRMC1, AWAT2, CHODL, QKI, NDST4, PLXNA2, AFF2, TSHZ2, CCDC141, SLC28A3, ENOX1, RAD23B, P3H1, PSMA1, RCBTB2, STXBP6, GLCCI1, PFKP, RRAS2, UFM1, MAP3K8, AEBP2, VPS13C, SGO1, PTGR3, ULK4, ADAMTS18, KLF7, TMEM131L, FGFR2, PIGU, MAST4, H3-4, TLK1, HIPK3, ARGLU1, UBR3, PITPNC1, ROPN1B, SMOC1, SGIP1, CMKLR2, NUP210, COL1A2, LMCD1, PRPS1L1, MAGEA8, PCDH7, NUDC, EPHA3, CSTF2, FOXQ1, XYLT1, PRDX4, DCBLD2, CBR4, FERMT1, ZHX3, KCTD3, TAF4, TSNAX, RALB, CDH7, EIF4E, CACYBP, ID2, EXT1, GREM2, EXTL3, PSMD6, SOX2, RAD21, FIGN, NOG, MSL3, FOXS1, CDK13, CALCOCO1, TMEM53, ZNF518B, SLC15A5, MECOM, IL1RAPL1, RORB, PDE4DIP, FOXP1, TM2D1, LINGO2, CDCA7, NBPF11, TCF12, BTG1, TSEN15, CELF2, TCF20, HGD, FBXL4, CDH22, TANGO6, WDR1, TEX14, AGA, PDP1, TMEFF2, SHISA3, CACNA1E, DCAF4, FGF10, LNPK, ARL6, RPS24, LTBP1, MACROH2A1, ROBO1, BCL2L11, TMEM215, MAP3K7, RBMX, KLF6, MDM4, LGR4, WSCD2, DMRTA1, BPGM, STK33, TPST1, LAMA4, ISL1, GOLGA6L6, RGS5, SPOCK1, IL13RA1, HAAO, KCNIP4, TAFA2, ZNF37A, EIF5, IL20RB, GPATCH2, MAP4K3, COL25A1, METTL4, SPDL1, THSD7B, CD59, MET, ZFAND5, APBA1, RNH1, GORASP2, RNGTT, PAWR, MYLK2, TBC1D23, FDX1, CWC22, PARP4, KLF5, TNRC6B, ITGB1, BIRC7, SLC25A32, SIX2, GDNF, THSD4, HTR1E, ADAMTS7, MXRA5, DEDD2, AMZ2, PCED1B, MDGA1, MTSS2, TET2, DYNLRB2, EDA, ONECUT1, CNTN6, CDH4, RELN, COL19A1, GPR45, MIA2, ZSWIM6, EMCN, ADK, ADRA1A, AFF3, KCNS2, CDH26, PRKG1, RALGAPA2, PHB1, DLGAP4, SMARCA2, DNAH11, NECTIN1, INO80D, NR4A3, RALA, DNAH8, RFK, KITLG, NTRK3, PPP2R2B, NTN1, HHAT, CYBRD1, ISM1, FAF1, MAOA, PNOC, RAPGEF5, SHISA6, BAIAP2L2, DNAJB9, SCLT1, SYT4, MEOX2, SLC12A2, FAT3, SLC25A36, SV2B, KCNT2, TBC1D30, NAT2, NOL11, HECTD2, RGS18, BTNL8, TENM1, ASAP1, HEMK2, NOAZFP, RNF146, EPHA7, ZBTB20, TNFRSF11B, SLC16A7, MYC, HLCS, CCN1, NXPE2, EDDM3A, HIVEP1, FOXD4L5, LMO4, SUCLG1, CDNF, CEMIP2, CDH12, EMC2, SIM2, FZD5, FRMD5, OPA1, WDR11, SIPA1L3, PDGFRA, PLXNA1, MAN2A1, TMPRSS4, ACVR2A, TBX3, TSHZ3, CACHD1, LRP12, SEC16B, CAPN13, NR4A2, THOC7, SPATS2L, APBA2, ARB2A, SPATA17, FAM9B, CDC27, PRMT6, TUSC3, SNX16, ZNF500, TBC1D4, FCRL3, CDH20, NEDD1, WWOX, DTNB, BACH1, NELL2, MAT2B, PRDM9, PCTP, ALDH1A2, STAT5A, GIPC2, AGBL4, MRPS30, B3GALT2, NRXN3, PAPPA2, ANXA3, PDSS2, DPH5, GOLGA7B, PLCL1, ACTR3B, CALD1, CAMTA1, FAM110B, RASSF9, BTG3, GABRA2, HS3ST1, ST6GAL2, DYNC1I2, ADAM7, ANKRD11, KCNA2, ENTREP1, MTPN, THOC2, UBE2E3, ZNF703, RASAL2, PLPP4, CEP164, EFNB2, INSIG2, SMAD2, ZIC1, VTI1A, BCHE, GJA10, CASZ1, ING3, B3GAT2, CDKL5, RNF144B, DDX1, ADAMTSL1, SOX6, ZNF124, CYP7B1, RASL11B, NARS2, TBX18, UBAC2, IL6ST, OBI1, SSBP2, NFE2L3, IL15, NFIA, AKT3, MANSC1, PRICKLE1, CNR1, MYF5, RNF145, EFR3B, CDKN1C, MKI67, PKN2, SQOR, KIF26B, CUL1, MED27, SAMSN1, CTNNBL1, ZC3H12A, DOCK3, GCC2, GOLGA1, CDH6, TTLL5, FBXW7, PARD3, ATOH7, ADAM23, KIF20B, NPY2R, CTTNBP2NL, PITRM1, UPRT, FER, TOP1, DOCK11, CPM, ROBO2, TBX2, NRK, NDUFS4, KCNMB1, STX19, ADGRF1, ATG10, PREP, CEP152, GPAM, KCND3, EPYC, GRIK2, XRN2, ZFAND3, SRRM4, HPGD, HSFX2, ZNF608, CD47, CYYR1, ARL13B, KPNB1, BEND5, FAR1, UBE2U, MBNL3, RPS6KA3, CDK14, UBE2T, RNF220, RPL26L1, NMI, ARHGAP18, FZD1, VAC14, SLC35F3, BLNK, MON1B, ZP4, CSNK1G3, NFIB, HIC1, AUTS2, ITGA6, HTR5A, SIAH1, TAFA5, PITX1, PRPF18, WSCD1, LONRF3, PBX1, VPS37A, CSNK1G1, RFC3, NKAIN2, ACOXL, PLXDC2, TPBG, ST7, NPVF, MAD1L1, ZNF462, TBR1, SLC9A9, ADM, TXNL1, LARGE1, ADCY8, TAX1BP1, IGSF11, HEPACAM2, PTER, KYNU, SLITRK5, PIK3C3, GADL1, EDIL3, SLC14A2, ZNF618, SYT16, MYO3B, PGAP1, MARCHF1, DYSF, PSIP1, CDCA7L, PPM1B, QRFPR, ARID1B, RGPD4, GLRX, LHX1, PRKD1, RNFT1, GPC4, RAP1A, LYPD6B, TOM1L1, RABGEF1, SGCZ, EFR3A, ALG1, STAG1, RAVER2, MND1, LYPD1, SNX19, HSPA13, SCRG1, RAPGEF4, CEP295, MYOF, COLGALT2, TPK1, CTNNA3, LYPD6, ZFPM2, SYTL4, SEL1L3, EPHA4, STXBP5, SEC14L1, CBX4, NUDT7, SLIT3, PTCH1, ID4, RASAL1, JARID2, ANAPC1, ARAP1, FGF9, TRIML1, NHS, WDR12, CAPRIN1, HNF4G, MACROD1, DEFB112, CLCN2, ZNF770, PHF14, LPP, RRAGA, EXOC6, PRKAB2, TMEM156, NLGN1, DPPA4, VEPH1, VRK2, ALG10, ARHGAP15, NIPAL3, HNRNPA3, CAMK1G, CASK, KCNMA1, TGFBR3, CD82, PAK1, PHF20L1, HNMT, PRKAR2B, NUDT2, EFNA5, SYT2, GOLGA6L1, CNOT4, PPIAL4G, COL10A1, BMPER, NR3C1, PCDH19, ARHGAP21, AGK, ADAMTS9, RIMS2, LRP4, NDFIP1, MAML2, PHKA2, TNRC6C, LPAR6, ALX1, GRIK1, ZNF507, NSMAF, ENPEP, KCNJ2, PLA2G6, HECTD1, AGBL1, GRIA3, HAND2, DDX53, MCPH1, IFNLR1, STAC, RYR2, PRDM14, PDE3B, CEP170, LRRTM3, GLIS3, SEL1L, PLS3, LRRTM1, PMFBP1, MPHOSPH6, ZFP42, GFRA2, MSI1, KLHL5, WT1, MFAP3, RIMS1, LIFR, SP3, ZRANB2, PSMD7, ATP13A5, IFNAR2, LHX5, ZFHX3, SS18, NCAM2, BMP2K, CREB1, CDH9, RRP15, EXOC2, MAP3K1, SPRY4, DNPEP, DCC, ZFP90, ESCO1, DPYD, PEX14, SCAPER, CRBN, MCTP2, FTO, GPR34, ERGIC1, DHFR2, PRELID2, RCN1, HGF, HERC2, ABR, MTERF1, TMCC3, SPANXA1, LRRN1, ABI3BP, RPA3, PLCL2, KLHL4, VWA8, MGMT, NUP62CL, CRYZ, KAZALD1, FOXN3, TMEM255A, KRABD5, CTBP2, FZD8, USP9X, SMAD7, IFNG, ZNF10, PAH, RPL38, DISP3, SND1, MAP2K5, TMEM232, CORO6, KIRREL3, AIMP1, SYT14, LRATD2, ADGRL3, HRH4, CWC27, EHF, TANC2, GEMIN8, SMARCE1, NR2F1, DPP10, ARMC1, ARFGEF1, CEP162, OSTF1, PTPRJ, CDH18, ACVR1C, GFRAL, RPLP1, YWHAB, DACT1, SLC9A2, DISC1, UTRN, IGSF9B, PLA2G4F, KLHL11, FSTL4, KCNJ1, CEP83, SHB, SORCS3, TSPAN9, NOX4, CHST2, ZDBF2, SLC14A1, KLF4, LRIG3, LRRCC1, NUDT12, FRMPD4, INHBA, TUBA3C, ZPR1, APOL5, ADCY9, SLITRK2, MTBP, SERINC5, AP3B1, DYRK2, PKM, SLC6A15, BCL6, TGS1, TRIM42, CNTNAP3B, NDUFAF4, ANXA2, FN1, CTNNB1, DEFB118, HTR7, GPD2, LMBRD1, SOX4, NOL4, MEIS2, ZNF83, FEZ2, WNT2, FANCC, TTC8, IRS1, MMADHC, INTS10, FOXP2, MRPS18A, RGS3, SH3KBP1, SEMA6A, SCN3A, SIK3, ELP3, LRRN3, TYW3, NOBOX, HS3ST2, IGFBP3, FSTL1, COMMD10, DCBLD1, PLD5, NIPBL, RGS7, GPR101, CBLB, CYP26B1, ZFYVE1, VPS41, ERRFI1, BBS9, TBCEL, RERGL, SCAI, DNAJC19, EXOC4, ADPGK, BAMBI, CACNG3, EN1, COX7C, N4BP1, SLC4A10, DUSP6, FBXO8, ARHGAP20, CAPZB, FAM131A, RPS6KC1, PPIAL4A, EIF1AX, ZFP36L1, LGR5, MSX2, CCT8, RPS29, TRIM32, RTL4, TMEM38B, GRM1, TTC39B, MYLK4, MN1, ZNF407, REV1, ADGRA3, CDH5, ZIC3, PRKN, GPR39, VPS4A, MBIP, FGF5, GBE1, ARFGAP2, ZNF778, ZNF385D, USP16, CLYBL, GOLM2, ANGPT1, ADGRB3, ADAMTS6, MDFIC, SYT9, CPNE7, ACTBL2, JAG1, TFB1M, PPIB, TSPAN8, IRX1, FUT8, BMP3, ADAMTS20, LDLRAD3, APIP, BHLHE23, ZBTB10, PAPPA, GPR139, SPANXC, SNX11, CHCHD2, KCNC2, TCF4, LGR6, SPRY3, PPP2CB, EPHA6, PARK7, ARSJ, RHOBTB1, RCOR1, JUN, USP22, DGKG, SP4, CDC42EP4, RANBP17, LRP6, PLAAT1, CHRFAM7A, MTRF1L, ZHX2, CRIM1, ATP1B1, STBD1, TFEC, INPP5B, ARAP2, COQ3, POTED, SPTLC3, RSPO3, RIMS4, HACD1, MEX3C, AAGAB, GRID2, CARD11, SLC8A3, NFE2L2, UGT8, DLG2, BNIP2, IL7, STRIP2, CADM1, LYZL1, ZNF106, VPS53, ADO, HOXB3, HNRNPD, HDAC9, POLR1F, PAK3, SHOC2, TRPA1, ATG4C, TLR3, CNTN3, RAPGEF1, CRPPA, PELO, SPOP, DCTD, TCF7L2, ATG4A, RBBP6, AOAH, OLA1, COP1, CRB2, DLX6, TNS1, NDUFB4, SLC35B3, SPAG17, RELL1, SVEP1, KIF4B, APP, DPF1, MPDZ, MTR, ATF6, ICA1, MAFB, RAP2A, JRKL, ANKRD7, LMO2, LHFPL1, SPRY2, HS6ST2, SEC23IP, SCG2, PANK3, TCOF1, IRS4, PNLIPRP3, CGGBP1, BBX, NECTIN3, CHRNA7, IDI1, WWC2, UBE2NL, NAV2, REPS2, HPSE2, LRTM1, TBKBP1, CREBL2, SNX10, JAK1, UGGT2, SOBP, EDNRA, MAF, DCDC1, TRIB2, TRAF3, RHOB, LRBA, ACLY, TMEM74, TBC1D22A, NPSR1, RNF152, TRIM29, STX17, CDS2, ATRNL1, TSPAN2, OPHN1, GLT1D1, TBL1X, TTLL11, RAB11A, ZFHX4, OR8K1, RBSN, PUM3, RARRES1, ZNF358, CHRDL1, CMPK2, FAT1, GJA1, ARRDC4, HHIP, SLC6A9, ATP2B1, PAXIP1, IL1RAPL2, GORAB, GALNTL6, GFRA1, PAPSS1, MAMLD1, FST, HPS1, CRH, DDX10, IHH, ASXL3, PLEKHA5, NRIP1, TTC12, VAV3, EOMES, CGB2, KCNE4, RORA, GALNT10, OTP, KCNS3, AHRR, PCSK5, KHDRBS3, PRDM1, ARL6IP6, S1PR1, CALU, PIK3R1, FSCB, GPC5, IL12A, TENM2, TXNRD3, MAGI1, PRMT8, PTTG1, PGAP2, PARD3B, RNASEH2B, STX8, AIG1, CSTF2T, CPNE6, P2RY10, KIF16B, ASCC3, LMX1A, AKR1E2, ANXA1, CNTLN, WEE2, MDGA2, BHLHE40, DDX54, GLRX3, EDEM1, DOCK9, PODXL, ZFP36L2, SAFB, GATA3, DDX20, POLA1, FOXO1, PBX3, ERMAP, SGMS2, ST8SIA6, CPSF2, BOD1L1, LRRN2, GPKOW, CDH23, UQCRFS1, COG6, PPP2R3A, TRMT11, GPR156, HSD3B1, SLC38A11, UST, SORBS2, NPAS3, SLC7A10, PTPRD, SERPINB8, LIPC, IL5RA, TLX3, BMPR1B, IMMP2L, LRRC7, RBM26, ALDH7A1, ACVR1, B3GLCT, NCKAP5, RPRML, SEMA3A, SIL1, ZNF704, ZNF804A, TPH2, DBX1, MLF1, RREB1, TTC32, DIAPH2, ZC3H14, DLGAP2, PPIP5K2, WDR45, CCDC90B, BNC2, CCT6B, IGFBP5, UBE3D, RAPGEF3, MRPS9, TFAP2D, VLDLR, MRPL55, ZNF503, CMC1, NRF1, FLRT3, BCAS3, HS6ST3, SFMBT2, PIPOX, ARF1, POU4F3, SSTR2, RAG2, SLITRK3, EYA4, PXDNL, CHRNA1, OLIG3, FOXC1, TBX5, SDCCAG8, SLF1, YIPF7, HIVEP2, HS1BP3, PCDH10, RSRC1, CDKN3, RNF144A, TRIO, NRP1, ALK, PPP1R3B, P3H2, LCORL, ATP23, SLITRK4, CDK5RAP2, CITED2, TSPYL4, SLC4A3, TNIK, ZNG1F, SMPD3, POU2F1, ASTN2, GOSR2, NFASC, KHDRBS2
